Paper: PMC10046606
Gene lists read by software from the paper's tables and supplementary files (Rummagene). Names were converted to human gene symbols, whatever the organism studied; row order is not kept.

Column: biomolecules-13-00449.nxml--Marker
Caption: colon surface enterocytes of IBS patients, which is compatible with ongoing endocytosis (Figure 5, **Table 1**)  EEA1 and cytokine intensity grade (0–4) at surface cells in the colon mucosa of PI-IBS patients and controlsEEA1IL-1βIL-4IL-6IL-10IL-22INFγTNFα
Genes (5): IL22, EEA1, IL4, IL10, IL6
